Paper: PMC5686101
Source: Rummagene, which extracts columns of genes from supplementary tables. Genes are given as human symbols even where the study used another organism, and not in the table's order.

Column: 41598_2017_Article_14628.nxml--Gene
Caption: increase in the CMR. Peak 0 and 1 were given an initial radius of **2**  Genetic distances between alleles for various genesAdh1-1F and Adh1-1S alleles in maizeRice blast resistance (R) gene Pi-taPikh allele for rice varietiesAdh1 alleles of wild barleyHMGCRHSD3B1HTR1ELHTR2AHTR2CHTR5AHTR6HTR7IGF1IGF2ITGA2BITGB3KLK2LCATLDLRLIPCLPLMAOAMAOBMPLNGFBNT3NTRK1PACEPAI1PAI2PC1PCIPOMCPRLPROCPROS1PTAFRPTHPTHLHSELPSHBG
Genes (35): POMC, ITGA2B, LCAT, NGF, MAOB, SERPINA5, LPL, MAOA, HTR2A, KLK2, IGF1, PTAFR, ITGB3, HMGCR, PROC, PTH, SHBG, SERPINE1, HTR1F, HSD3B1, HTR2C, HTR7, MPL, SELP, SERPINB2, IGF2, NTRK1, PRL, LIPC, PTHLH, PROS1, FURIN, HTR5A, HTR6, LDLR
